Gene lists read by software from the paper's tables and supplementary files (Rummagene). Names were converted to human gene symbols, whatever the organism studied; row order is not kept.

Genes (11): BCL2L11, APOB, NCK2, E2F4, SLFN14, CBL, RHOT1, RRAGD, ABI2, MDM4, EIF2AK4
Column: main.nxml--Gene_annotation

Genes (17): SLC24A1, PLD1, TAOK1, BCL2L11, LRRN2, AAGAB, RRAGD, CBL, ESR2, ATP8B4, NCK2, APOB, GOLPH3L, EEF1AKMT2, TFDP2, CYP19A1, ARV1
Column: mmc9.xlsx-st12_sig_expression_assocs-Associated_Gene
Caption: STRs are associated with the expression of a nearby gene (adjusted p < 0.05; **Table S12**)  Table S12. Expression QTLs from the GTEx data for confidently fine-mapped STRs, related to Figure 2, which visually displays these dataThe table lists the confidently fine-mapped STRs that also presented an association with the expression levels of nearby genes in GTEx samples. The details for each column header are:Confidently fine-mapped phenotype associations (p value): the confidently fine-mapped GWAS associations of the specific STR.Total expression tests: for each STR we give the number of expression tests for that STR across both tissues and genes. These numbers are then used for controlling for the per-STR family-wise error rates.For each single STR we perform a Bonferroni correction across all tests of STR length vs. gene expression for all nearby genes in all tissues. Once we determine the associations that pass this correction for an STR, we display them in separate sets of columns for each distinct gene. We display the raw p values of these associations but only display those that pass the Bonferroni correction.For just the TAOK1 expression associations, those associations are calculated against imputed STR genotypes, see STAR Methods

Genes (8): SYNE2, ANKRD13B, TTC13, ABCG4, FAM53B, PIK3C2B, ADAMTSL4, SMAD3
Column: mmc9.xlsx-st12_sig_expression_assocs-Associated_Gene_1

Genes (14): E2F4, APOB, SLFN14, RHOT1, RRAGD, MDM4, BCL2L11, TAOK1, ABI2, CBL, EIF2AK4, NCK2, ESR2, SLC2A2
Column: mmc8.xlsx-st11_highlighted_STRs-Containing_Gene
Caption: other units. Twelve of these overlap coding or untranslated regions (UTRs) (Tables 1 and **S11**)  Table S11. Allele and rsID information for STRs highlighted in Table 1 and the main textThe table provides detailed information about the imputed calls for the STRs highlighted in the main text, including position, containing gene (or a comma separated list in the case of overlapping genes, Ensembl identifiers in the case of non-coding genes), imputed reference and alternative alleles, and a manual decomposition into individual repeat, SNP, and indel variants.For many of these loci there were multiple valid ways to decompose them into individual variants. For SNPs that occur in STR alleles with lengths unequal to the reference, the choice of the position of that SNP in the reference is somewhat arbitrary. If two rsIDs each represent that same mutation but at different, equally compatible coordinates, one is chosen arbitrarily. Question marks next to an rsID indicate that it is unclear whether or not it should be classified as an SNP or an indel, or that it is unclear whether or not it should be classified as flanking or not. This is commonly due to being unable to distinguish between the occurrence of an SNP and the occurrence of an insertion or deletion in tandem with an expansion or contraction of a nearby repeat unit (or with the combined expansion and contraction of two neighboring repeat units)

Paper: PMC10726533
